Paper: PMC11599865
Gene lists read by software from the paper's tables and supplementary files (Rummagene). Names were converted to human gene symbols, whatever the organism studied; row order is not kept.

Column: 41598_2024_Article_79748.nxml-Table_2-Gene
Genes (12): DNMT3A, CUX1, CREBBP, FLT3, BRAF, BCORL1, CBL, BCOR, BRCC3, GATA1, EZH2, ASXL1

Column: 41598_2024_Article_79748.nxml-Table_2-Gene2
Genes (12): NOTCH1, MPL, MYD88, JAK2, GATA2, IDH2, KRAS, GNB1, NF1, IDH1, IKZF1, GNAS

Column: 41598_2024_Article_79748.nxml-Table_2-Gene4
Genes (12): STAG1, RUNX1, SRSF2, SMC3, STAG2, PTPN11, PPM1D, RAD21, SF3B1, TP53, PTEN, TET2

Column: 41598_2024_Article_79748.nxml-Table_3-Gene_1
Genes (11): PPM1D, CREBBP, DNMT3A, TET2, TP53, GNB1, ASXL1, SF3B1, NF1, JAK2, KRAS

Column: 41598_2024_Article_79748.nxml-Table_3-Gene_2
Genes (7): BRAF, DNMT3A, KRAS, TET2, PPM1D, PTPN11, ASXL1

Column: 41598_2024_Article_79748.nxml-Table_3-Gene_3
Genes (7): TP53, CBL, TET2, SRSF2, BRAF, DNMT3A, ASXL1
